Paper: PMC11555420
Gene lists read by software from the paper's tables and supplementary files (Rummagene). Names were converted to human gene symbols, whatever the organism studied; row order is not kept.

Column: 44321_2024_152_MOESM4_ESM.xlsx-List_of_PRC1-and-PRC2_proteins-Protein
Genes (35): CBX6 PCGF5 AEBP2 CBX8 CBX5 RNF2 BCOR KDM2B BCORL1 RBBP7 RBBP4 PHC1 CBX7 PCGF1 EZH2 JARID2 CBX2 RING1 PHC3 EED EZH1 SCMH1 AUTS2 L3MBTL2 YAF2 EPOP RYBP CBX4 PCGF6 SUZ12 EZHIP CBX3 PCGF3 CBX1 PHC2

Column: 44321_2024_152_MOESM4_ESM.xlsx-List_of_PRC1-and-PRC2_proteins-Human_gene
Genes (42): AEBP2 SCMH1 PCGF2 AUTS2 RNF2 SUZ12 EPOP PHC1 EZHIP PHF19 CBX6 LCORL BCORL1 CBX2 BMI1 CBX7 RING1 CBX1 PHC3 EZH2 JARID2 MTF2 CBX5 CBX4 BCOR PHF1 KDM2B PCGF6 PHC2 PCGF1 PCGF3 L3MBTL2 RBBP7 LCOR CBX3 YAF2 EZH1 RYBP PCGF5 RBBP4 CBX8 EED

Column: 44321_2024_152_MOESM4_ESM.xlsx-This_study-Unnamed_1
Genes (12): SCMH1 JARID2 PHC1 BCOR CBX6 BCORL1 EZH2 CBX2 PCGF3 RYBP CBX7 PHC3
